Source: Rummagene, which extracts columns of genes from supplementary tables. Genes are given as human symbols even where the study used another organism, and not in the table's order.

Genes (7): CORO7, CORO1A, CORO1B, CORO2A, CORO1C, CORO6, CORO2B
Column: v1.xml-Table_1-Gene_Symbol

Paper: PMC5667946
